Gene lists read by software from the paper's tables and supplementary files (Rummagene). Names were converted to human gene symbols, whatever the organism studied; row order is not kept.

Genes (13): DKC1, PUS1, PUS10, PUS3, PUS7, PUS7L, PUSL1, RPUSD1, RPUSD2, RPUSD3, RPUSD4, TRUB1, TRUB2
Column: cells-14-01380.nxml-Table_1-Enzyme

Paper: PMC12428485
